Source: Rummagene, which extracts columns of genes from supplementary tables. Genes are given as human symbols even where the study used another organism, and not in the table's order.

Genes (60): ABCA8, ABLIM1, ACTG2, ATP2B1, BMF, BMPER, C3orf70, CADM1, CLDN11, CXCL16, DNAH5, DOK4, DRAM1, EIF2AK2, FILIP1, FOSL1, FRY, FZD5, GBP1, GPCPD1, GPR68, HAS2, IFIT5, IGFBP2, INA, IRAK2, ITGB8, KCNJ15, LIF, LRIG1, LRRC17, LXN, LZTS1, MSC, MT2A, MYORG, NAMPT, NDNF, NUAK2, OLFM2, PLPPR4, PNPT1, PROSER2, RFESD, ROM1, S1PR1, SAMD9, SCIN, SEMA3E, SERTAD4, SLC25A23, SLC39A14, SMOX, STAT1, TBX18, TFPI2, TMEM132B, TNFRSF21, TRIM14, ZDHHC23
Column: 13287_2024_4083_MOESM2_ESM.pdf-1-CABCOCO1

Genes (61): ABCA13, ABTB2, AGRN, AKAP19, AKR1B1, ARSG, C1QTNF1, CLMN, COXFA4L3, DDX60L, DHX58, ELOVL2, ETV7, FMNL1, FRMPD4, GPM6B, GUCY1A2, HDAC9, HELZ2, HLA-B, HLA-F, HTR1B, IGDCC4, IGF1, IL12A, INHBE, KYNU, LCTL, LRRN3, LY75, MFSD2A, MYOCD, NKX3-1, NR4A2, NR4A3, PALM2AKAP2, PARP14, PDE1C, PDE8B, PHACTR1, PLAU, PLSCR1, PPARGC1A, PPP4R4, PSAT1, PSMB9, PTX3, RRAD, SAMD9L, SAMHD1, SHC3, SLC1A3, SLC7A14, TCIM, THEMIS2, TLR3, TNFRSF1B, TNFSF15, TSLP, UNC5D, WWC1
Column: 13287_2024_4083_MOESM2_ESM.pdf-2-RIPOR3

Genes (61): BATF2, CIMAP1B, COL15A1, CREB5, CTSS, CYTL1, DDX60, DPP4, DUSP4, EPSTI1, FAM110B, FNDC1, GBP4, GBP5, GCH1, GPC3, GRIP2, HERC6, IFI44, IFIH1, IFIT2, IFIT3, IFITM1, IL31RA, IRAK3, IRF7, KCNG1, MMP3, N4BP3, NFKBIA, NFKBIZ, NRCAM, PARP12, PDE10A, PDPN, PID1, POU2F2, PTGS2, PTPRO, RBM47, RELB, RIGI, RTP4, SLC16A6, SLC39A8, SOD2, SPON1, STAT4, TLR2, TMEM132A, TNFSF10, TNS4, TP63, TRPA1, TSPAN18, TTN, TYMP, USP18, VCAM1, XAF1, ZC3H12A
Column: 13287_2024_4083_MOESM2_ESM.pdf-3-SLC26A10

Genes (38): ACKR3, BIRC3, BST2, C3, CCL2, CCL7, CH25H, CLDN1, CMPK2, CXCL1, CXCL2, CXCL3, CXCL5, CXCL6, CXCL8, EHF, HERC5, ICAM1, IFI27, IFI44L, IFI6, IFIT1, IL1RN, IL6, ISG15, MX1, MX2, NTN1, OAS1, OAS2, OAS3, OASL, RFLNA, RSAD2, SERPINB2, TNFAIP2, TNFAIP3, TNFAIP6
Column: 13287_2024_4083_MOESM2_ESM.pdf-4-CFB

Paper: PMC11656916
